Paper: PMC12724052 (part 1 of 2)
Gene lists read by software from the paper's tables and supplementary files (Rummagene). Names were converted to human gene symbols, whatever the organism studied; row order is not kept.

Column: OBY-34-127-s005.xlsx-GROUPcontrol-gene; OBY-34-127-s005.xlsx-Presurgery_weightloss-gene; OBY-34-127-s005.xlsx-LIPIDMEDyes-gene; OBY-34-127-s005.xlsx-BPMEDyes-gene; OBY-34-127-s005.xlsx-SLEEPAPNEAyes-gene; and 1 more
Genes (2036): A1BG A2M AAMDC AARS1 ABCA8 ABCE1 ABCF1 ABHD10 ABHD14B ABHD5 ABI3BP ABLIM1 ABRACL ACAA1 ACAA2 ACACA ACACB ACADL ACADM ACADS ACADSB ACADVL ACAP1 ACAT1 ACAT2 ACLY ACO1 ACO2 ACOT1 ACOT13 ACOX1 ACP1 ACP2 ACSF2 ACSL1 ACSL3 ACSS2 ACSS3 ACTB ACTL6A ACTN1 ACTN4 ACTR1A ACTR2 ACTR3 ACY1 ACYP2 ADD1 ADD2 ADD3 ADH1A ADH1B ADH1C ADH4 ADH5 ADHFE1 ADIPOQ ADIRF ADISSP ADK ADO ADRM1 ADSL ADSS2 AEBP1 AFDN AFG3L2 AFM AGFG1 AGO2 AGPAT2 AGRN AGT AHCY AHCYL1 AHNAK AHNAK2 AHSG AHSP AIDA AIF1 AIFM1 AIFM2 AIMP1 AIMP2 AIP AK1 AK2 AK3 AK4 AKAP12 AKR1A1 AKR1B1 AKR1C1 AKR1C2 AKR1C3 AKR1D1 AKR7A2 ALAD ALDH16A1 ALDH1A1 ALDH1A2 ALDH1A3 ALDH1B1 ALDH1L1 ALDH2 ALDH3A2 ALDH4A1 ALDH5A1 ALDH6A1 ALDH7A1 ALDH9A1 ALDOA ALDOB ALDOC ALOX15 ALYREF AMBP ANG ANK1 ANK2 ANKFY1 ANO6 ANP32A ANP32B ANP32E ANPEP ANXA1 ANXA11 ANXA3 ANXA4 ANXA5 ANXA6 ANXA7 ANXA8 ANXA8L1 AOC3 AOX1 AP1B1 AP2A2 AP2B1 AP3B1 APBB1IP APCS APEH APEX1 APIP APMAP APOA1 APOA2 APOA4 APOB APOC1 APOC2 APOC3 APOD APOE APOH APOL1 APOL2 APOM APPL1 APRT AQP1 ARCN1 ARF4 ARG1 ARHGAP1 ARHGDIA ARHGDIB ARL6IP1 ARL6IP5 ARPC1A ARPC1B ARPC2 ARPC3 ARPC4 ARPC5 ARPIN ARRB1 ARSA ASAH1 ASPA ASPH ASPN ASS1 ATE1 ATG3 ATIC ATL3 ATOX1 ATP1A1 ATP1B1 ATP1B3 ATP2A2 ATP2B4 ATP5F1A ATP5F1B ATP5F1C ATP5F1D ATP5IF1 ATP5ME ATP5MF ATP5MG ATP5MK ATP5PB ATP5PD ATP5PF ATP5PO ATP6V0D1 ATP6V1A ATRN ATXN3 AUH AZGP1 B2M BABAM1 BAG3 BANF1 BASP1 BCAM BCAP31 BCAT1 BCAT2 BCHE BCKDHA BDH2 BGN BHMT BID BIN1 BKGD BLMH BLVRA BLVRB BOLA2 BPGM BPNT1 BROX BSG BST1 BST2 BTD BTF3L4 BTNL9 BUB3 BZW1 C1QB C1QBP C1QC C1R C1RL C1S C1orf174 C1orf198 C2 C3 C4A C4B C4BPA C5 C6 C7 C8A C8B C8G C8orf82 C9 CA1 CA2 CA3 CA4 CAB39 CACNA2D1 CACYBP CADM3 CALB2 CALD1 CALR CALU CAMK1 CAMK1D CAMK2D CAND1 CANX CAP1 CAP2 CAPG CAPN1 CAPN2 CAPNS1 CAPRIN1 CAPZA1 CAPZA2 CAPZB CARHSP1 CARM1 CARS1 CAST CAT CAV1 CAV2 CAVIN1 CAVIN2 CAVIN3 CBR1 CBR3 CBR4 CBX1 CBX3 CCAR2 CCDC25 CCDC50 CCDC6 CCS CCT2 CCT3 CCT4 CCT5 CCT6A CCT7 CCT8 CD109 CD14 CD151 CD163 CD163L1 CD248 CD276 CD34 CD36 CD44 CD47 CD59 CD74 CD81 CD9 CD93 CD99 CD99L2 CDC37 CDC42 CDC42EP4 CDH11 CDH13 CDH5 CDIPT CDK5RAP3 CDKN2C CDV3 CELF2 CERT1 CES1 CES2 CETN2 CFB CFD CFHR2 CFI CFL1 CFL2 CHCHD3 CHCHD4 CHID1 CHMP1A CHMP2B CHMP4B CHMP5 CHP1 CIRBP CISD1 CKAP4 CKB CKM CKMT1A CKMT2 CLEC3B CLIC1 CLIC2 CLIC4 CLIC5 CLINT1 CLIP1 CLIP2 CLNS1A CLTA CLTB CLTC CLU CLYBL CMA1 CMBL CMC4 CMPK1 CNBP CNDP2 CNN1 CNN2 CNN3 CNOT12 CNP CNPY2 CNPY4 CNRIP1 CNTFR COA6 COBLL1 COL14A1 COL15A1 COL18A1 COL1A1 COL1A2 COL4A1 COL4A2 COL6A1 COL6A2 COL6A3 COLEC12 COMMD9 COMT COPA COPB1 COPB2 COPG1 COPS2 COPS3 COPS4 COPS5 COPS6 COPS7B COPS8 COPZ1 COQ7 COQ9 CORO1A CORO1B CORO1C COTL1 COX17 COX4I1 COX5A COX5B COX6B1 COX6C COX7A2 COXFA4 CP CPA3 CPB2 CPM CPN1 CPN2 CPNE1 CPNE2 CPNE3 CPPED1 CPQ CPT2 CRABP2 CRAT CREG1 CRELD1 CRELD2 CRIP1 CRIP2 CRISP3 CRK CRKL CROCC CRYAB CRYL1 CRYZ CRYZL1 CS CSAD CSDE1 CSE1L CSNK2B CSPG4 CSRP1 CSRP2 CST3 CSTB CTBP1 CTNNA1 CTNNB1 CTNND1 CTSA CTSB CTSC CTSD CTSG CTSH CTSL CTSS CTSZ CTTN CUL2 CUTA CYB5A CYB5B CYB5R2 CYB5R3 CYBB CYBRD1 CYC1 CYCS CYGB CYRIB CZIB DAB2 DAG1 DAP DARS1 DAZAP1 DBI DBN1 DBNL DBT DCD DCN DCPS DCTD DCTN1 DCTN2 DCTN3 DCUN1D1 DCUN1D3 DCXR DDAH1 DDAH2 DDB1 DDI2 DDOST DDRGK1 DDX1 DDX17 DDX39B DDX46 DECR1 DEK DENR DES DFFA DGLUCY DHRS11 DHRS4 DHRS7 DHX9 DIABLO DLAT DLD DLG1 DLGAP4 DLST DMTN DNAH3 DNAH8 DNAJA1 DNAJA2 DNAJB1 DNAJB2 DNAJC8 DNM2 DNPEP DNPH1 DPP3 DPP7 DPT DPY30 DPYD DPYSL2 DPYSL3 DSTN DUSP3 DUT DYNC1H1 DYNC1I2 DYNC1LI2 DYNLL1 DYNLL2 DYNLT1 DYNLT3 ECH1 ECHDC1 ECHDC3 ECHS1 ECI1 ECI2 ECM1 EDF1 EEA1 EEF1B2 EEF1D EEF1G EEF2 EFEMP1 EFEMP2 EFHD2 EFNB1 EFTUD2 EGFR EHD1 EHD2 EHD4 EIF2A EIF2B2 EIF2S1 EIF3A EIF3B EIF3E EIF3F EIF3H EIF3I EIF3J EIF3K EIF3L EIF3M EIF4A1 EIF4A2 EIF4A3 EIF4B EIF4E EIF4EBP2 EIF4G1 EIF4G2 EIF4H EIF5 EIF6 EIPR1 ELAVL1 ELOB ELOC EMD EML1 EML2 ENAH ENDOD1 ENG ENO1 ENO2 ENOPH1 ENSA EOGT EPB41 EPB41L2 EPB41L3 EPB42 EPHX1 EPHX2 EPRS1 EPS15L1 ERAP1 ERH ERLEC1 ERLIN2 ERO1A ERP29 ERP44 ESAM ESD ESYT1 ESYT2 ETFA ETFB ETFDH ETHE1 EWSR1 EXOC8 EZR F10 F11R F13A1 F2 FABP3 FABP4 FABP5 FAH FAM107B FAM114A1 FAM162A FASN FBLN1 FBLN2 FBLN5 FBN1 FBN2 FBP1 FCGRT FDPS FDX1 FERMT2 FETUB FGA FGB FGF1 FGG FH FHL1 FIS1 FKBP1A FKBP2 FKBP3 FKBP4 FKBP9 FLNA FLNB FLNC FLOT1 FLOT2 FMOD FN3K FN3KRP FNTA FNTB FOLR2 FSCN1 FSTL1 FTH1 FTL FTO FUBP1 FUCA1 FUS G3BP1 G6PD GAA GALK1 GALM GALT GAMT GANAB GAPDH GART GAS1 GATM GBE1 GC GCA GCDH GCHFR GCLC GCLM GCSH GDI1 GDI2 GET3 GFUS GGCT GGT5 GIMAP4 GLDC GLG1 GLIPR2 GLO1 GLOD4 GLRX GLRX3 GLRX5 GLUL GLYAT GMFB GMPR GMPR2 GNAI1 GNAI2 GNAI3 GNAQ GNAS GNB1 GNB2 GNB4 GNG11 GNG12 GNG2 GNG5 GNPDA1 GNPDA2 GNS GORASP2 GOT1 GPC6 GPD1 GPD1L GPD2 GPI GPLD1 GPNMB GPS1 GPT GPX1 GPX3 GPX4 GRB2 GRHPR GRN GSPT1 GSR GSS GSTK1 GSTM1 GSTM2 GSTM3 GSTM4 GSTM5 GSTO1 GSTP1 GSTT1 GSTZ1 GUK1 GYG1 GYG2 GYPA GYPC H1-0 H1-10 H1-2 H1-4 H1-5 H4C1 H6PD HAAO HABP2 HACL2 HADH HADHA HADHB HAGH HARS1 HBA1 HBB HBD HBQ1 HBZ HCLS1 HDDC2 HDGF HDGFL2 HDHD2 HDHD3 HDLBP HEBP1 HEBP2 HEPACAM HEXA HEXB HGS HIBADH HIBCH HINT1 HINT2 HLA-A HLA-DRB1 HMBS HMGB2 HMGCL HMGN1 HMGN2 HMGN3 HMGN4 HNMT HNRNPA0 HNRNPA2B1 HNRNPA3 HNRNPAB HNRNPC HNRNPD HNRNPDL HNRNPF HNRNPH1 HNRNPH2 HNRNPH3 HNRNPK HNRNPL HNRNPM HNRNPR HNRNPU HNRNPUL1 HNRNPUL2 HP HP1BP3 HPRT1 HPX HRG HSD17B10 HSD17B12 HSD17B4 HSD17B8 HSDL2 HSP90AA1 HSP90AB1 HSP90B1 HSPA12A HSPA12B HSPA2 HSPA4 HSPA5 HSPA6 HSPA8 HSPA9 HSPB1 HSPB6 HSPB7 HSPD1 HSPE1 HSPG2 HTATSF1 HTRA2 HUWE1 HYI HYOU1 IAH1 IARS2 ICAM1 IDE IDH1 IDH2 IDH3A IFI16 IFI30 IFIT3 IGBP1 IGFALS IGFBP6 IGFBP7 IGLL5 IL18 IL33 ILF2 ILF3 ILK IMMT IMPA1 IMPDH2 INF2 IPO5 IPO7 IQGAP1 ISCA2 ISLR ISOC1 ISOC2 IST1 ISYNA1 ITGA1 ITGA5 ITGA6 ITGA7 ITGAV ITGB1 ITGB3 ITGB5 ITIH1 ITIH2 ITIH3 ITIH4 IVD JCHAIN KANK2 KARS1 KCTD12 KDSR KGD4 KHDRBS1 KHSRP KIF5B KLKB1 KMT2A KNG1 KPNA4 KPNB1 KRT18 KTN1 KYAT3 L3HYPDH LACTB2 LAMA2 LAMA4 LAMB1 LAMB2 LAMC1 LAMP1 LAMP2 LAMTOR1 LAMTOR2 LAMTOR3 LAMTOR5 LANCL1 LANCL2 LAP3 LASP1 LCP1 LDHA LDHB LDHD LETM1 LGALS1 LGALS3 LGALS3BP LGMN LHPP LIMA1 LIMCH1 LIMS1 LIN7C LIPE LMAN1 LMAN2 LMCD1 LMNA LMNB1 LMNB2 LMOD1 LNPEP LONP1 LPCAT1 LPP LRG1 LRP1 LRPAP1 LRPPRC LRRC59 LRRFIP1 LRRN4 LSAMP LSM2 LSM3 LSM4 LSM5 LSM6 LSM7 LSM8 LSP1 LSS LTA4H LTBP2 LUM LXN LYPLA1 LYPLAL1 LYVE1 LZIC LZTFL1 M6PR MACROH2A1 MAL2 MAN2B1 MAN2C1 MANF MAOA MAOB MAP1B MAP1S MAP2K1 MAP3K20 MAP4 MAP7D1 MAPK1 MAPK14 MAPK3 MAPRE1 MAPT MARCKS MARCKSL1 MAT2A MAT2B MB MBNL1 MCAM MCCC1 MCCC2 MCEE MCTS1 MDH1 MDH2 ME1 ME2 ME3 MECP2 MESD METAP2 METTL26 MFAP4 MFAP5 MGARP MGLL MGMT MGST1 MGST3 MIF MIX23 MLEC MLYCD MMRN2 MMUT MPC2 MPDU1 MPI MPP1 MPST MRAS MRC1 MRC2 MRGPRF MRPL12 MSLN MSN MSRA MT-ATP6 MT-ATP8 MT-CO2 MT1F MT2A MTAP MTARC1 MTARC2 MTCH2 MTDH MTHFD1 MTHFS MTPN MTURN MUSTN1 MVP MXRA7 MYCBP MYDGF MYH9 MYL1 MYL6 MYL9 MYLK MYO1C MYOF NACA NAE1 NAGA NAGK NAMPT NANS NAP1L1 NAP1L4 NAPA NAPG NAPRT NARS1 NASP NAXD NAXE NCKAP1 NDRG1 NDRG2 NDUFA10 NDUFA13 NDUFA5 NDUFA7 NDUFA8 NDUFA9 NDUFAB1 NDUFB10 NDUFS1 NDUFS2 NDUFS3 NDUFS6 NDUFS8 NDUFV1 NDUFV2 NEDD8 NEGR1 NEK9 NENF NES NEXN NFU1 NHERF1 NHERF2 NHLRC2 NIBAN1 NID1 NID2 NIF3L1 NIPSNAP3A NIPSNAP3B NIT1 NIT2 NME1 NME3 NMT1 NNMT NNT NOL3 NOLC1 NONO NPC2 NPEPL1 NPEPPS NPLOC4 NPM1 NPTN NQO1 NQO2 NRP1 NSF NSFL1C NT5C NT5DC1 NT5E NTM NUBP1 NUCB1 NUCB2 NUCKS1 NUCLEOLIN NUDC NUDCD1 NUDCD2 NUDT14 NUDT21 NUDT3 NUDT5 NUDT9 NUMA1 NUP93 NUTF2 OAT OCIAD1 OGA OGDH OGN OLA1 OLFML1 OLFML3 OPA1 OPLAH OPTN ORM1 ORM2 OSTF1 OTUB1 OXCT1 OXSR1 P4HB PA2G4 PABPC1 PABPC4 PABPN1 PACSIN2 PAFAH1B1 PAFAH1B2 PAFAH1B3 PAICS PAIP1 PAK2 PALLD PALM PALM2AKAP2 PALMD PARK7 PARP1 PARVA PBDC1 PBXIP1 PC PCBD1 PCBP1 PCBP2 PCCA PCCB PCDH1 PCK1 PCK2 PCMT1 PCNA PCNP PCOLCE PCYOX1 PCYT2 PDAP1 PDCD10 PDCD4 PDCD5 PDCD6 PDCD6IP PDCL PDE12 PDGFRB PDHA1 PDHB PDHX PDIA3 PDIA4 PDIA6 PDLIM1 PDLIM2 PDLIM3 PDLIM5 PDLIM7 PDXK PEA15 PEBP1 PECAM1 PEF1 PEPD PEX14 PEX19 PF4 PFAS PFDN1 PFDN2 PFDN4 PFDN5 PFDN6 PFKL PFKM PFKP PFN1 PGAM1 PGD PGK1 PGLS PGLYRP2 PGM1 PGM2 PGM3 PGM5 PGRMC1 PGRMC2 PHB1 PHB2 PHF5A PHGDH PHLDB1 PHPT1 PHYHD1 PHYKPL PI16 PICALM PIN1 PIN4 PIP4K2A PIR PITHD1 PITPNA PITPNB PITRM1 PKM PLCD1 PLD3 PLEC PLG PLIN1 PLIN3 PLIN4 PLPBP PLPP1 PLS3 PLTP PLVAP PLXDC2 PLXNB2 PML PMPCA PMVK PNP PNPLA2 PNPO PODN PODXL POFUT1 POGLUT3 PON1 PON2 POR PPA1 PPA2 PPBP PPCS PPIA PPIB PPIF PPIL1 PPIL3 PPL PPM1A PPM1B PPM1F PPM1G PPP1CA PPP1CB PPP1CC PPP1R12A PPP1R14A PPP1R1A PPP1R1B PPP1R7 PPP2CA PPP2CB PPP2R1A PPP2R2A PPP3CA PPP3CB PPP3R1 PPP5C PPP6C PPP6R3 PPT1 PRCP PRDX1 PRDX2 PRDX3 PRDX4 PRDX5 PRDX6 PRELP PREP PRKAR1A PRKAR2A PRKAR2B PRKCSH PRKDC PRMT1 PRMT5 PRNP PROC PROCR PROS1 PRPF19 PRPF8 PRXL2A PSAP PSAT1 PSIP1 PSMA1 PSMA2 PSMA3 PSMA4 PSMA5 PSMA6 PSMA7 PSMB1 PSMB10 PSMB2 PSMB3 PSMB4 PSMB5 PSMB6 PSMB7 PSMB8 PSMB9 PSMC1 PSMC2 PSMC3 PSMC4 PSMC5 PSMC6 PSMD1 PSMD10 PSMD11 PSMD13 PSMD2 PSMD4 PSMD5 PSMD6 PSMD7 PSMD8 PSMD9 PSME1 PSME2 PSMF1 PTBP1 PTER PTGES2 PTGES3 PTGFRN PTGIS PTGR1 PTGR2 PTK2 PTMA PTMS PTP4A2 PTPA PTPN11 PTRHD1 PUF60 PURA PURB PXN PYGB PYGL PYM1 QDPR QKI QPRT RAB10 RAB14 RAB18 RAB1A RAB1B RAB21 RAB23 RAB2A RAB35 RAB5A RAB5B RAB5C RAB7A RAB8A RACK1 RAD23A RAD23B RAD50 RALA RALY RAN RANBP1 RANBP2 RANBP3 RAP1A RAP1B RBBP4 RBBP7 RBBP9 RBM3 RBM8A RBMX RBP1 RBP4 RBP7 RBPMS RBX1 RCN1 RCN2 RCN3 RDX RECQL REEP5 RENBP RETSAT REXO2 RFTN1 RGCC RGN RGS10 RHOA RHOB RHOC RIDA RNASE1 RNASE4 RNASET2 RNH1 RNPEP RO60 RPA1 RPA2 RPA3 RPE RPL10A RPL11 RPL12 RPL13 RPL14 RPL15 RPL17 RPL18A RPL22 RPL23A RPL27 RPL28 RPL29 RPL3 RPL30 RPL34 RPL35A RPL37A RPL38 RPL4 RPL5 RPL6 RPL7 RPL7A RPL8 RPL9 RPLP1 RPLP2 RPN1 RPN2 RPRD1B RPS10 RPS11 RPS12 RPS13 RPS14 RPS15 RPS15A RPS16 RPS17 RPS18 RPS19 RPS2 RPS20 RPS21 RPS25 RPS28 RPS3 RPS3A RPS4X RPS5 RPS6 RPS7 RPS8 RPS9 RPSA RRAS RRAS2 RRBP1 RRM2B RSU1 RTCB RTN1 RTN3 RTN4 RTRAF RUVBL1 RUVBL2 S100A1 S100A10 S100A11 S100A13 S100A16 S100A4 S100A6 S100A8 S100A9 S100B SAA1 SAA4 SACM1L SAE1 SAFB SAMHD1 SAR1A SARNP SART3 SBDS SCAMP2 SCARB2 SCIN SCO1 SCOC SCP2 SCRN1 SCRN2 SCRN3 SDC2 SDCBP SDHA SDHB SEC13 SEC22B SEC23A SEC31A SEC61B SEH1L SELENBP1 SELENOF SELENOM SELL SEPHS1 SEPTIN10 SEPTIN11 SEPTIN7 SEPTIN8 SEPTIN9 SERBP1 SERPINA1 SERPINA3 SERPINA4 SERPINA6 SERPINA7 SERPINB1 SERPINB6 SERPINC1 SERPIND1 SERPINF1 SERPINF2 SERPING1 SERPINH1 SETD7 SF1 SF3B1 SF3B2 SF3B3 SF3B5 SFN SFPQ SFRP1 SGTA SH3BGRL SH3BGRL2 SH3BGRL3 SH3D19 SH3GLB1 SH3KBP1 SHFL SHMT1 SHMT2 SIRT2 SKIC8 SKP1 SLC16A7 SLC19A3 SLC1A5 SLC25A1 SLC25A11 SLC25A20 SLC25A24 SLC25A3 SLC25A5 SLC25A6 SLC2A1 SLC2A4 SLC35A4 SLC3A2 SLC4A1 SLC7A10 SLIRP SMC1A SMC3 SMS SMYD5 SNAP23 SNAP29 SNCA SNCG SND1 SNRNP70 SNRPA SNRPD1 SNRPD2 SNRPD3 SNRPF SNTB2 SNU13 SNX1 SNX12 SNX18 SNX2 SNX3 SNX5 SNX6 SOD1 SOD2 SOD3 SORBS1 SORBS2 SORBS3 SORD SORT1 SPAG9 SPARC SPARCL1 SPATS2L SPCS2 SPECC1 SPR SPRYD4 SPTA1 SPTAN1 SPTB SPTBN1 SQOR SRI SRM SRP14 SRP19 SRP9 SRRT SRSF1 SRSF11 SRSF2 SRSF3 SRSF4 SRSF6 SRSF7 SSB SSBP1 SSR1 SSR4 STAB1 STAM STAT1 STAT3 STAT5B STEAP4 STIP1 STMN1 STOM STRAP STRN3 STT3A STUB1 STX12 STX4 STX7 STXBP1 SUB1 SUCLA2 SUCLG1 SUCLG2 SUGT1 SUMF2 SUMO1 SUMO2 SUMO3 SUOX SURF4 SUSD2 SWAP70 SYNCRIP SYNE2 SYNGR2 SYNJ2BP SYNM SYNPO2 SYPL1 TACC2 TAF15 TAGLN TAGLN2 TALDO1 TANGO2 TAPBP TARDBP TARS1 TATDN1 TAX1BP3 TBC1D13 TBCA TBCB TCEA1 TCEAL3 TCOF1 TCP1 TECR TES TF TFAM TFG TGFB1I1 TGFBI TGM2 TGOLN2 THEM6 THOP1 THRAP3 THUMPD1 THY1 THYN1 TIAL1 TIMCC TIMM10 TIMM13 TIMM8A TIMM9 TIMP1 TJP1 TJP2 TKFC TKT TLN1 TLN2 TMED10 TMED2 TMED7 TMED9 TMEM109 TMEM205 TMEM43 TMLHE TMOD1 TMOD2 TMOD3 TMPO TMSB4X TMT1A TMX1 TMX3 TNPO1 TNS1 TNS2 TNXB TOLLIP TOM1 TOMM70 TOR1AIP1 TP53I3 TPD52 TPD52L2 TPI1 TPM1 TPM2 TPM3 TPM4 TPP1 TPP2 TPPP3 TPR TPT1 TRA2B TRAPPC3 TRARG1 TRIM25 TRIM28 TRIOBP TRIP10 TRIP6 TRMT112 TSLIG3B TSN TSNAX TSPAN9 TSPO TST TSTD1 TTC1 TTC38 TTLL12 TTN TTR TUBA1A TUBA1C TUBA4A TUBB TUBB2A TUBB4B TUBB6 TUBB8 TUFM TWF2 TXN TXN2 TXNDC12 TXNDC17 TXNDC5 TXNL1 TXNRD1 TXNRD2 TYMP U2AF2 UBA1 UBA3 UBA5 UBA6 UBA7 UBAC1 UBAP2L UBE2H UBE2K UBE2L3 UBE2M UBE2O UBE2V1 UBE2V2 UBE2Z UBQLN1 UBXN1 UCHL1 UCHL3 UFC1 UFD1 UFM1 UGDH UGGT1 UGP2 UPF1 UQCRB UQCRC1 UQCRC2 UQCRH UQCRQ UROD USO1 USP14 USP5 USP7 USP9X UTRN VAMP2 VAMP3 VAMP5 VAPA VAPB VARS1 VASP VAT1 VBP1 VCAN VCL VCP VDAC1 VDAC2 VIM VKORC1L1 VPS26A VPS26B VPS29 VPS35 VSIG4 VSIR VTA1 VTI1B VTN VWF WARS1 WASL WDFY1 WDR1 XPNPEP1 XPO1 XRCC5 XRCC6 YAP1 YBX1 YES1 YKT6 YOD1 YWHAB YWHAE YWHAG YWHAH YWHAQ YWHAZ ZRANB2 ZYX

Column: OBY-34-127-s004.xlsx-FPG-Gene_symbol
Genes (2216): A1BG A2M AAMDC AAMP AARS1 ABCA8 ABCE1 ABCF1 ABHD10 ABHD14B ABHD5 ABI3BP ABLIM1 ABRACL ACAA1 ACAA2 ACACA ACACB ACAD9 ACADL ACADM ACADS ACADSB ACADVL ACAP1 ACAT1 ACAT2 ACIN1 ACLY ACO1 ACO2 ACOT1 ACOT13 ACOX1 ACP1 ACP2 ACSF2 ACSL1 ACSL3 ACSL4 ACSS2 ACSS3 ACTB ACTL6A ACTN1 ACTN4 ACTR1A ACTR2 ACTR3 ACY1 ACYP2 ADD1 ADD2 ADD3 ADH1A ADH1B ADH1C ADH4 ADH5 ADHFE1 ADIPOQ ADIRF ADISSP ADK ADO ADPRS ADRM1 ADSL ADSS2 AEBP1 AFDN AFG3L2 AFM AGFG1 AGO2 AGPAT2 AGRN AGT AHCY AHCYL1 AHNAK AHNAK2 AHSA1 AHSG AHSP AIDA AIF1 AIF1L AIFM1 AIFM2 AIMP1 AIMP2 AIP AK1 AK2 AK3 AK4 AKAP12 AKR1A1 AKR1B1 AKR1C1 AKR1C2 AKR1C3 AKR1D1 AKR7A2 ALAD ALDH16A1 ALDH1A1 ALDH1A2 ALDH1A3 ALDH1B1 ALDH1L1 ALDH2 ALDH3A2 ALDH4A1 ALDH5A1 ALDH6A1 ALDH7A1 ALDH9A1 ALDOA ALDOB ALDOC ALOX15 ALYREF AMBP AMDHD2 ANG ANK1 ANK2 ANKFY1 ANO6 ANP32A ANP32B ANP32E ANPEP ANXA1 ANXA11 ANXA3 ANXA4 ANXA5 ANXA6 ANXA7 ANXA8 ANXA8L1 AOC3 AOX1 AP1B1 AP2A2 AP2B1 AP3B1 APBB1IP APCS APEH APEX1 APIP APMAP APOA1 APOA2 APOA4 APOB APOC1 APOC2 APOC3 APOD APOE APOH APOL1 APOL2 APOM APPL1 APRT AQP1 ARCN1 ARF4 ARG1 ARHGAP1 ARHGDIA ARHGDIB ARIH1 ARL3 ARL6IP1 ARL6IP5 ARPC1A ARPC1B ARPC2 ARPC3 ARPC4 ARPC5 ARPIN ARPP19 ARRB1 ARSA ASAH1 ASPA ASPH ASPN ASS1 ATE1 ATG3 ATIC ATL3 ATOX1 ATP1A1 ATP1B1 ATP1B3 ATP2A2 ATP2B4 ATP5F1A ATP5F1B ATP5F1C ATP5F1D ATP5IF1 ATP5ME ATP5MF ATP5MG ATP5MK ATP5PB ATP5PD ATP5PF ATP5PO ATP6V0D1 ATP6V1A ATP6V1H ATRN ATXN3 AUH AZGP1 B2M BABAM1 BAG3 BAG6 BANF1 BASP1 BAX BCAM BCAP29 BCAP31 BCAT1 BCAT2 BCHE BCKDHA BCL2L13 BDH2 BGN BHMT BID BIN1 BKGD BLMH BLOC1S2 BLVRA BLVRB BOLA2 BPGM BPHL BPNT1 BRCC3 BROX BSG BST1 BST2 BTD BTF3 BTF3L4 BTNL9 BUB3 BZW1 C11orf68 C12orf57 C1QB C1QBP C1QC C1R C1RL C1S C1orf174 C1orf198 C2 C3 C4A C4B C4BPA C5 C6 C7 C8A C8B C8G C8orf82 C9 CA1 CA2 CA3 CA4 CAB39 CACNA2D1 CACYBP CADM3 CALB2 CALD1 CALM3 CALML5 CALR CALU CAMK1 CAMK1D CAMK2D CAND1 CANX CAP1 CAP2 CAPG CAPN1 CAPN2 CAPNS1 CAPRIN1 CAPZA1 CAPZA2 CAPZB CARHSP1 CARM1 CARS1 CASP1 CAST CAT CAV1 CAV2 CAVIN1 CAVIN2 CAVIN3 CBR1 CBR3 CBR4 CBX1 CBX3 CCAR2 CCDC124 CCDC25 CCDC50 CCDC6 CCS CCT2 CCT3 CCT4 CCT5 CCT6A CCT7 CCT8 CD109 CD14 CD151 CD163 CD163L1 CD200 CD248 CD276 CD34 CD36 CD44 CD47 CD59 CD63 CD74 CD81 CD9 CD93 CD99 CD99L2 CDC37 CDC40 CDC42 CDC42EP4 CDH11 CDH13 CDH5 CDIPT CDK4 CDK5RAP3 CDKN2C CDV3 CELF2 CERT1 CES1 CES2 CETN2 CFB CFD CFHR2 CFI CFL1 CFL2 CFP CHCHD3 CHCHD4 CHID1 CHMP1A CHMP2B CHMP4B CHMP5 CHP1 CIAO1 CIRBP CISD1 CKAP4 CKB CKM CKMT1A CKMT2 CLEC3B CLIC1 CLIC2 CLIC3 CLIC4 CLIC5 CLINT1 CLIP1 CLIP2 CLNS1A CLTA CLTB CLTC CLU CLYBL CMA1 CMBL CMC4 CMPK1 CNBP CNDP1 CNDP2 CNN1 CNN2 CNN3 CNOT12 CNP CNPY2 CNPY3 CNPY4 CNRIP1 CNTFR COA6 COBLL1 COL14A1 COL15A1 COL18A1 COL1A1 COL1A2 COL4A1 COL4A2 COL6A1 COL6A2 COL6A3 COLEC12 COMMD9 COMT COPA COPB1 COPB2 COPE COPG1 COPS2 COPS3 COPS4 COPS5 COPS6 COPS7A COPS7B COPS8 COPZ1 COQ3 COQ6 COQ7 COQ9 CORO1A CORO1B CORO1C COTL1 COX17 COX4I1 COX5A COX5B COX6B1 COX6C COX7A2 COX7C COXFA4 CP CPA3 CPB2 CPM CPN1 CPN2 CPNE1 CPNE2 CPNE3 CPPED1 CPQ CPSF6 CPT1A CPT2 CPVL CRABP2 CRAT CREG1 CRELD1 CRELD2 CRIP1 CRIP2 CRISP3 CRK CRKL CROCC CRP CRYAB CRYL1 CRYZ CRYZL1 CS CSAD CSDE1 CSE1L CSNK2B CSPG4 CSRP1 CSRP2 CST3 CSTB CTBP1 CTNNA1 CTNNB1 CTNND1 CTSA CTSB CTSC CTSD CTSG CTSH CTSL CTSS CTSZ CTTN CUL2 CUTA CYB5A CYB5B CYB5R1 CYB5R2 CYB5R3 CYBB CYBRD1 CYC1 CYCS CYGB CYRIB CZIB DAB2 DAG1 DAP DARS1 DAZAP1 DBI DBN1 DBNL DBT DCD DCLK1 DCN DCPH1 DCPS DCTD DCTN1 DCTN2 DCTN3 DCUN1D1 DCUN1D3 DCXR DDAH1 DDAH2 DDB1 DDI2 DDOST DDRGK1 DDX1 DDX17 DDX39B DDX46 DECR1 DEK DENR DES DFFA DGLUCY DHRS1 DHRS11 DHRS4 DHRS7 DHX9 DIABLO DLAT DLD DLG1 DLGAP4 DLST DMTN DNAH3 DNAH8 DNAJA1 DNAJA2 DNAJB1 DNAJB2 DNAJC8 DNM2 DNPEP DNPH1 DPP3 DPP4 DPP7 DPT DPY30 DPYD DPYS DPYSL2 DPYSL3 DSTN DUSP3 DUT DYNC1H1 DYNC1I2 DYNC1LI2 DYNLL1 DYNLL2 DYNLT1 DYNLT3 ECH1 ECHDC1 ECHDC3 ECHS1 ECI1 ECI2 ECM1 EDF1 EEA1 EEF1B2 EEF1D EEF1G EEF2 EFEMP1 EFEMP2 EFHD2 EFNB1 EFTUD2 EGFR EHD1 EHD2 EHD4 EIF2A EIF2B2 EIF2S1 EIF2S2 EIF3A EIF3B EIF3E EIF3F EIF3H EIF3I EIF3J EIF3K EIF3L EIF3M EIF4A1 EIF4A2 EIF4A3 EIF4B EIF4E EIF4EBP2 EIF4G1 EIF4G2 EIF4H EIF5 EIF6 EIPR1 ELAVL1 ELOB ELOC EMD EML1 EML2 ENAH ENDOD1 ENG ENO1 ENO2 ENOPH1 ENSA ENTPD1 ENY2 EOGT EPB41 EPB41L2 EPB41L3 EPB42 EPHX1 EPHX2 EPRS1 EPS15 EPS15L1 ERAP1 ERH ERLEC1 ERLIN2 ERO1A ERP29 ERP44 ESAM ESD ESYT1 ESYT2 ETFA ETFB ETFDH ETHE1 EWSR1 EXOC5 EXOC8 EZR F10 F11R F13A1 F2 FABP1 FABP3 FABP4 FABP5 FAF1 FAH FAM107B FAM114A1 FAM120A FAM162A FASN FBLN1 FBLN2 FBLN5 FBN1 FBN2 FBP1 FCGRT FDPS FDX1 FDXR FERMT2 FERMT3 FETUB FGA FGB FGF1 FGG FH FHL1 FIS1 FKBP10 FKBP1A FKBP2 FKBP3 FKBP4 FKBP5 FKBP7 FKBP9 FLNA FLNB FLNC FLOT1 FLOT2 FMOD FN1 FN3K FN3KRP FNTA FNTB FOLR2 FSCN1 FSTL1 FTH1 FTL FTO FUBP1 FUCA1 FUS FYCO1 G3BP1 G6PD GAA GALK1 GALM GALT GAMT GANAB GAPDH GART GAS1 GATD3 GATM GBE1 GC GCA GCDH GCHFR GCLC GCLM GCSH GDI1 GDI2 GET3 GFUS GGCT GGT5 GIMAP4 GLB1 GLDC GLG1 GLIPR2 GLO1 GLOD4 GLRX GLRX3 GLRX5 GLUL GLYAT GMFB GMFG GMPPB GMPR GMPR2 GNAI1 GNAI2 GNAI3 GNAQ GNAS GNB1 GNB2 GNB4 GNG11 GNG12 GNG2 GNG5 GNPDA1 GNPDA2 GNS GORASP2 GOT1 GOT2 GPC6 GPD1 GPD1L GPD2 GPI GPLD1 GPNMB GPS1 GPT GPX1 GPX3 GPX4 GRB2 GRHPR GRN GSPT1 GSR GSS GSTK1 GSTM1 GSTM2 GSTM3 GSTM4 GSTM5 GSTO1 GSTP1 GSTT1 GSTZ1 GUK1 GYG1 GYG2 GYPA GYPC H1-0 H1-10 H1-2 H1-3 H1-4 H1-5 H4C1 H6PD HAAO HABP2 HACD2 HACL2 HADH HADHA HADHB HAGH HARS1 HBA1 HBB HBD HBQ1 HBZ HCFC1 HCLS1 HDDC2 HDGF HDGFL2 HDHD2 HDHD3 HDLBP HEBP1 HEBP2 HEPACAM HEXA HEXB HGS HIBADH HIBCH HINT1 HINT2 HINT3 HK1 HK3 HLA-A HLA-B HLA-DPA1 HLA-DRA HLA-DRB1 HMBS HMGB2 HMGCL HMGN1 HMGN2 HMGN3 HMGN4 HNMT HNRNPA0 HNRNPA2B1 HNRNPA3 HNRNPAB HNRNPC HNRNPD HNRNPDL HNRNPF HNRNPH1 HNRNPH2 HNRNPH3 HNRNPK HNRNPL HNRNPM HNRNPR HNRNPU HNRNPUL1 HNRNPUL2 HP HP1BP3 HPRT1 HPX HRG HSD17B10 HSD17B12 HSD17B4 HSD17B8 HSDL2 HSP90AA1 HSP90AB1 HSP90B1 HSPA12A HSPA12B HSPA2 HSPA4 HSPA5 HSPA6 HSPA8 HSPA9 HSPB1 HSPB6 HSPB7 HSPD1 HSPE1 HSPG2 HTATSF1 HTRA2 HUWE1 HYI HYOU1 IAH1 IARS2 ICAM1 IDE IDH1 IDH2 IDH3A IFI16 IFI30 IFI35 IFIT3 IGBP1 IGFALS IGFBP4 IGFBP6 IGFBP7 IGLL5 IL18 IL33 ILF2 ILF3 ILK IMMT IMPA1 IMPDH2 INF2 IPO5 IPO7 IQGAP1 ISCA2 ISLR ISOC1 ISOC2 IST1 ISYNA1 ITGA1 ITGA5 ITGA6 ITGA7 ITGAV ITGB1 ITGB2 ITGB3 ITGB5 ITIH1 ITIH2 ITIH3 ITIH4 ITIH5 IVD JCHAIN JUP KANK2 KANK3 KARS1 KCTD12 KDSR KGD4 KHDRBS1 KHSRP KIF5B KLKB1 KMT2A KNG1 KPNA4 KPNB1 KRT18 KTN1 KYAT3 L3HYPDH LACTB LACTB2 LAMA2 LAMA4 LAMA5 LAMB1 LAMB2 LAMC1 LAMP1 LAMP2 LAMTOR1 LAMTOR2 LAMTOR3 LAMTOR5 LANCL1 LANCL2 LAP3 LASP1 LCN2 LCP1 LDHA LDHB LDHD LETM1 LGALS1 LGALS3 LGALS3BP LGMN LHPP LIMA1 LIMCH1 LIMS1 LIN7C LIPE LMAN1 LMAN2 LMCD1 LMNA LMNB1 LMNB2 LMOD1 LNPEP LONP1 LPA LPCAT1 LPP LRG1 LRP1 LRPAP1 LRPPRC LRRC59 LRRFIP1 LRRN4 LRRN4CL LSAMP LSM2 LSM3 LSM4 LSM5 LSM6 LSM7 LSM8 LSP1 LSS LTA4H LTBP2 LUM LXN LYPLA1 LYPLAL1 LYVE1 LYZ LZIC LZTFL1 M6PR MACROH2A1 MAL2 MAN2B1 MAN2C1 MANF MAOA MAOB MAP1B MAP1S MAP2K1 MAP3K20 MAP4 MAP4K4 MAP7D1 MAPK1 MAPK14 MAPK3 MAPRE1 MAPT MARCKS MARCKSL1 MAT2A MAT2B MB MBNL1 MBP MCAM MCCC1 MCCC2 MCEE MCFD2 MCTS1 MDH1 MDH2 ME1 ME2 ME3 MECP2 MESD METAP2 METTL26 MFAP4 MFAP5 MGARP MGLL MGMT MGST1 MGST3 MIF MIF4GD MIX23 MLEC MLYCD MMAB MMRN2 MMUT MPC2 MPDU1 MPI MPP1 MPST MRAS MRC1 MRC2 MRGPRF MRPL12 MSLN MSN MSRA MSRB2 MSRB3 MT-ATP6 MT-ATP8 MT-CO2 MT1F MT2A MTAP MTARC1 MTARC2 MTCH2 MTDH MTHFD1 MTHFS MTPN MTURN MUSTN1 MVP MXRA7 MYADM MYCBP MYDGF MYH10 MYH11 MYH9 MYL1 MYL11 MYL6 MYL9 MYLK MYO1C MYOF MZB1 NACA NAE1 NAGA NAGK NAMPT NANS NAP1L1 NAP1L4 NAPA NAPG NAPRT NARS1 NASP NAXD NAXE NCF2 NCKAP1 NDRG1 NDRG2 NDUFA10 NDUFA13 NDUFA5 NDUFA7 NDUFA8 NDUFA9 NDUFAB1 NDUFAF2 NDUFB1 NDUFB10 NDUFB9 NDUFS1 NDUFS2 NDUFS3 NDUFS6 NDUFS8 NDUFV1 NDUFV2 NECTIN2 NEDD8 NEGR1 NEK9 NENF NES NEXN NFU1 NGFR NHERF1 NHERF2 NHLRC2 NIBAN1 NID1 NID2 NIF3L1 NIPSNAP2 NIPSNAP3A NIPSNAP3B NIT1 NIT2 NME1 NME3 NMT1 NNMT NNT NOL3 NOLC1 NONO NOP56 NPC2 NPEPL1 NPEPPS NPLOC4 NPM1 NPTN NQO1 NQO2 NRIP2 NRP1 NSF NSFL1C NT5C NT5DC1 NT5E NTM NUBP1 NUCB1 NUCB2 NUCKS1 NUCLEOLIN NUDC NUDCD1 NUDCD2 NUDT14 NUDT21 NUDT3 NUDT5 NUDT9 NUMA1 NUP37 NUP43 NUP93 NUTF2 OAT OCIAD1 OGA OGDH OGN OLA1 OLFML1 OLFML3 OPA1 OPLAH OPTN ORM1 ORM2 OSTF1 OTUB1 OXCT1 OXSR1 P4HB PA2G4 PABPC1 PABPC4 PABPN1 PACSIN2 PAFAH1B1 PAFAH1B2 PAFAH1B3 PAICS PAIP1 PAK2 PALLD PALM PALM2AKAP2 PALMD PAPLN PARK7 PARP1 PARVA PAWR PAXX PBDC1 PBLD PBXIP1 PC PCBD1 PCBP1 PCBP2 PCCA PCCB PCDH1 PCK1 PCK2 PCMT1 PCNA PCNP PCOLCE PCYOX1 PCYT2 PDAP1 PDCD10 PDCD4 PDCD5 PDCD6 PDCD6IP PDCL PDE12 PDGFRB PDHA1 PDHB PDHX PDIA3 PDIA4 PDIA6 PDLIM1 PDLIM2 PDLIM3 PDLIM4 PDLIM5 PDLIM7 PDXK PEA15 PEBP1 PECAM1 PEF1 PEPD PEX14 PEX19 PF4 PFAS PFDN1 PFDN2 PFDN4 PFDN5 PFDN6 PFKL PFKM PFKP PFN1 PFN2 PGAM1 PGAM2 PGD PGGT1B PGK1 PGLS PGLYRP2 PGM1 PGM2 PGM3 PGM5 PGRMC1 PGRMC2 PHB1 PHB2 PHF5A PHGDH PHLDB1 PHPT1 PHYHD1 PHYKPL PI16 PICALM PIN1 PIN4 PIP PIP4K2A PIR PITHD1 PITPNA PITPNB PITRM1 PKM PLCD1 PLD3 PLEC PLG PLIN1 PLIN3 PLIN4 PLOD3 PLP2 PLPBP PLPP1 PLS3 PLTP PLVAP PLXDC2 PLXNB2 PML PMPCA PMVK PNP PNPLA2 PNPO PODN PODXL POFUT1 POGLUT3 PON1 PON2 POR PPA1 PPA2 PPBP PPCS PPIA PPIB PPIF PPIL1 PPIL3 PPL PPM1A PPM1B PPM1F PPM1G PPP1CA PPP1CB PPP1CC PPP1R12A PPP1R14A PPP1R1A PPP1R1B PPP1R7 PPP2CA PPP2CB PPP2R1A PPP2R2A PPP3CA PPP3CB PPP3R1 PPP5C PPP6C PPP6R3 PPT1 PRCP PRDX1 PRDX2 PRDX3 PRDX4 PRDX5 PRDX6 PRELP PREP PRKAR1A PRKAR2A PRKAR2B PRKCSH PRKDC PRMT1 PRMT5 PRNP PROC PROCR PROS1 PRPF19 PRPF40A PRPF8 PRXL2A PSAP PSAT1 PSIP1 PSMA1 PSMA2 PSMA3 PSMA4 PSMA5 PSMA6 PSMA7 PSMB1 PSMB10 PSMB2 PSMB3 PSMB4 PSMB5 PSMB6 PSMB7 PSMB8 PSMB9 PSMC1 PSMC2 PSMC3 PSMC4 PSMC5 PSMC6 PSMD1 PSMD10 PSMD11 PSMD12 PSMD13 PSMD14 PSMD2 PSMD3 PSMD4 PSMD5 PSMD6 PSMD7 PSMD8 PSMD9 PSME1 PSME2 PSMF1 PTBP1 PTER PTGDS PTGES2 PTGES3 PTGFRN PTGIS PTGR1 PTGR2 PTGS1 PTK2 PTK7 PTMA PTMS PTP4A2 PTPA PTPN11 PTPN6 PTPRC PTRHD1 PUF60 PURA PURB PWP1 PXN PYCARD PYGB PYGL PYM1 PZP QDPR QKI QPRT RAB10 RAB14 RAB18 RAB1A RAB1B RAB21 RAB23 RAB2A RAB35 RAB5A RAB5B RAB5C RAB7A RAB8A RAB8B RACK1 RAD23A RAD23B RAD50 RAI14 RALA RALY RAN RANBP1 RANBP2 RANBP3 RAP1A RAP1B RARS1 RBBP4 RBBP7 RBBP9 RBM3 RBM8A RBMX RBP1 RBP4 RBP7 RBPMS RBX1 RCN1 RCN2 RCN3 RDX RECQL REEP5 RENBP RETREG3 RETSAT REXO2 RFTN1 RGCC RGN RGS10 RHOA RHOB RHOC RIDA RMDN1 RNASE1 RNASE4 RNASET2 RNH1 RNPEP RO60 RPA1 RPA2 RPA3 RPE RPL10A RPL11 RPL12 RPL13 RPL13A RPL14 RPL15 RPL17 RPL18 RPL18A RPL22 RPL23A RPL24 RPL27 RPL28 RPL29 RPL3 RPL30 RPL34 RPL35A RPL36 RPL37A RPL38 RPL4 RPL5 RPL6 RPL7 RPL7A RPL8 RPL9 RPLP1 RPLP2 RPN1 RPN2 RPRD1B RPS10 RPS11 RPS12 RPS13 RPS14 RPS15 RPS15A RPS16 RPS17 RPS18 RPS19 RPS2 RPS20 RPS21 RPS25 RPS28 RPS3 RPS3A RPS4X RPS5 RPS6 RPS7 RPS8 RPS9 RPSA RRAS RRAS2 RRBP1 RRM2B RSU1 RTCB RTN1 RTN3 RTN4 RTRAF RUVBL1 RUVBL2 S100A1 S100A10 S100A11 S100A13 S100A16 S100A4 S100A6 S100A8 S100A9 S100B SAA1 SAA4 SACM1L SAE1 SAFB SAMHD1 SAR1A SARNP SART3 SBDS SCAMP2 SCARB2 SCCPDH SCFD1 SCIN SCLY SCO1 SCOC SCP2 SCRN1 SCRN2 SCRN3 SDC2 SDCBP SDHA SDHB SEC13 SEC22B SEC23A SEC31A SEC61B SEH1L SELENBP1 SELENOF SELENOM SELL SEPHS1 SEPTIN10 SEPTIN11 SEPTIN7 SEPTIN8 SEPTIN9 SERBP1 SERPINA1 SERPINA3 SERPINA4 SERPINA6 SERPINA7 SERPINB1 SERPINB6 SERPINB9 SERPINC1 SERPIND1 SERPINF1 SERPINF2 SERPING1 SERPINH1 SETD7 SF1 SF3A3 SF3B1 SF3B2 SF3B3 SF3B5 SFN SFPQ SFRP1 SFXN3 SGCD SGTA SH3BGRL SH3BGRL2 SH3BGRL3 SH3D19 SH3GLB1 SH3KBP1 SHFL SHMT1 SHMT2 SIRT2 SIRT5 SKIC8 SKP1 SLC16A1 SLC16A7 SLC19A3 SLC1A3 SLC1A5 SLC25A1 SLC25A11 SLC25A20 SLC25A24 SLC25A3 SLC25A5 SLC25A6 SLC2A1 SLC2A4 SLC35A4 SLC3A2 SLC4A1 SLC7A10 SLIRP SMC1A SMC3 SMS SMYD5 SNAP23 SNAP29 SNCA SNCG SND1 SNRNP70 SNRPA SNRPA1 SNRPD1 SNRPD2 SNRPD3 SNRPF SNTB2 SNU13 SNX1 SNX12 SNX18 SNX2 SNX3 SNX5 SNX6 SOD1 SOD2 SOD3 SORBS1 SORBS2 SORBS3 SORD SORT1 SPAG9 SPARC SPARCL1 SPATS2L SPCS2 SPECC1 SPON1 SPR SPRYD4 SPTA1 SPTAN1 SPTB SPTBN1 SQOR SRI SRM SRP14 SRP19 SRP72 SRP9 SRRT SRSF1 SRSF11 SRSF2 SRSF3 SRSF4 SRSF6 SRSF7 SSB SSBP1 SSH3 SSR1 SSR4 STAB1 STAM STAT1 STAT3 STAT5B STAT6 STAU1 STBD1 STEAP4 STIP1 STMN1 STOM STRAP STRN3 STT3A STUB1 STX12 STX4 STX7 STXBP1 SUB1 SUCLA2 SUCLG1 SUCLG2 SUGT1 SUMF2 SUMO1 SUMO2 SUMO3 SUOX SURF4 SUSD2 SWAP70 SYAP1 SYNCRIP SYNE2 SYNGR2 SYNJ2BP SYNM SYNPO2 SYPL1 SZRD1 TACC2 TAF15 TAGLN TAGLN2 TALDO1 TANGO2 TAPBP TARDBP TARS1 TATDN1 TAX1BP3 TBC1D13 TBCA TBCB TCEA1 TCEAL3 TCOF1 TCP1 TECR TES TF TFAM TFG TGFB1I1 TGFBI TGM2 TGOLN2 THEM6 THOP1 THRAP3 THUMPD1 THY1 THYN1 TIAL1 TIMCC TIMM10 TIMM10B TIMM13 TIMM8A TIMM9 TIMP1 TJP1 TJP2 TKFC TKT TLN1 TLN2 TMED10 TMED2 TMED4 TMED7 TMED9 TMEM109 TMEM119 TMEM205 TMEM43 TMLHE TMOD1 TMOD2 TMOD3 TMPO TMSB4X TMT1A TMX1 TMX3 TMX4 TNFAIP8 TNPO1 TNS1 TNS2 TNXB TOLLIP TOM1 TOMM70 TOR1AIP1 TP53I3 TPD52 TPD52L2 TPI1 TPM1 TPM2 TPM3 TPM4 TPP1 TPP2 TPPP TPPP3 TPR TPT1 TRA2B TRAPPC3 TRARG1 TRIM25 TRIM28 TRIOBP TRIP10 TRIP6 TRMT112 TSLIG3B TSN TSNAX TSPAN9 TSPO TST TSTD1 TTC1 TTC38 TTLL12 TTN TTR TUBA1A TUBA1C TUBA4A TUBB TUBB2A TUBB4B TUBB6 TUBB8 TUFM TWF2 TXN TXN2 TXNDC12 TXNDC17 TXNDC5 TXNL1 TXNRD1 TXNRD2 TYMP U2AF2 UBA1 UBA2 UBA3 UBA5 UBA6 UBA7 UBAC1 UBAP2L UBE2H UBE2K UBE2L3 UBE2M UBE2O UBE2V1 UBE2V2 UBE2Z UBQLN1 UBQLN2 UBXN1 UCHL1 UCHL3 UFC1 UFD1 UFM1 UGDH UGGT1 UGP2 UPF1 UQCR10 UQCRB UQCRC1 UQCRC2 UQCRH UQCRQ UROD USO1 USP14 USP5 USP7 USP9X UTRN VAC14 VAMP2 VAMP3 VAMP5 VAMP8 VAPA VAPB VARS1 VASP VAT1 VBP1 VCAN VCL VCP VDAC1 VDAC2 VIM VKORC1L1 VPS26A VPS26B VPS28 VPS29 VPS35 VSIG4 VSIR VTA1 VTI1B VTN VWA1 VWF WARS1 WASL WDFY1 WDR1 XPNPEP1 XPO1 XRCC5 XRCC6 YAP1 YBX1 YBX3 YES1 YKT6 YOD1 YWHAB YWHAE YWHAG YWHAH YWHAQ YWHAZ ZPR1 ZRANB2 ZYX
